Source: Rummagene, which extracts columns of genes from supplementary tables. Genes are given as human symbols even where the study used another organism, and not in the table's order.

Genes (11): HTR3A, GATA4, GRIN2B, OPRD1, OPRK1, OPRM1, HTR3B, CYP2C19, GRIK1, DRD2, ANKK1
Column: tacg-12-131.nxml--Gene
Caption: **Table 1**  The statistically significant associations between the individual drug response and genetic polymorphismANKK1DRD2OPRM1OPRK1OPRD1GATA4GRIN2BGRIK1HTR3AHTR3BCYP2C19

Paper: PMC6628972
